Paper: PMC8881755
Gene lists read by software from the paper's tables and supplementary files (Rummagene). Names were converted to human gene symbols, whatever the organism studied; row order is not kept.

Column: 12187_2022_Article_9923.pdf-2-Respondent
Genes (5): RPS18, RPS15, RPS20, RPS16, RPS13
